Paper: PMC7921079
Source: Rummagene, which extracts columns of genes from supplementary tables. Genes are given as human symbols even where the study used another organism, and not in the table's order.

Column: 10456_2020_9743_MOESM3_ESM.xlsm-BEC_upregulated_genes-GeneNames; 10456_2020_9743_MOESM2_ESM.xlsm-BEC_upregulated_genes-GeneNames
Caption: Supplementary file3 (XLSM 59 kb)
Genes (1114): A1BG, ABCA1, ABCA6, ABCA9, ABCB1, ABCB4, ABCC4, ABCG2, ABHD5, ABI3, ABL2, ABRACL, ABTB3, ACER2, ACSL1, ACSL4, ACSM3, ACTA2, ACTRT3, ADAM15, ADAM19, ADAM23, ADAM8, ADAMTS1, ADAMTS2, ADAMTS4, ADAMTS7, ADAMTS9, ADAMTSL1, ADCY7, ADGRF5, ADGRG1, ADGRG6, ADGRL2, ADGRL4, ADK, ADORA2A, ADORA2B, ADPRHL1, ADRA1B, ADTRP, AHNAK2, AHRR, AIFM2, AK1, AKAP13, AKNA, ALDH1A2, ALDH1L2, ALPK1, AMIGO2, ANGEL1, ANK3, ANKEF1, ANKRD18B, ANKRD42, ANKRD44, ANPEP, ANTXR1, ANTXR2, ANXA3, ANXA6, AOX1, APBB2, APLN, APOBEC3C, APOL1, ARHGAP10, ARHGAP18, ARHGAP22, ARHGAP24, ARHGAP28, ARHGDIB, ARHGDIG, ARHGEF15, ARHGEF26, ARID5A, ARL2BP, ARMC2, ARMC9, ARSL, ASB9, ATF3, ATG4A, ATOSB, ATP1B1, ATP1B3, ATP2B4, ATP8B1, AXL, BAG2, BAG3, BAHCC1, BAIAP2L1, BASP1, BCL3, BCL6, BCL6B, BDNF, BEND6, BFSP1, BHLHE40, BIRC3, BMF, BMP2, BNC1, BNC2, BPGM, BST2, BTG2, C14orf132, C1orf226, C1orf54, CA13, CABYR, CACNA2D1, CACNB3, CACNG6, CACNG8, CALHM5, CALM1, CAMK2N1, CAP2, CAPG, CAPN11, CARD16, CAV1, CAVIN1, CBLN3, CBR3, CBX2, CCBE1, CCDC178, CCDC190, CCDC24, CCDC69, CCDC85A, CCDC85C, CCL14, CCL2, CCL8, CCRL2, CCSER1, CD109, CD274, CD276, CD34, CD44, CD69, CD82, CD93, CDC14A, CDC42EP2, CDC42EP3, CDC42EP4, CDC50A, CDCP1, CDH11, CDH2, CDH24, CDH4, CDH5, CDK14, CDKN1A, CDKN2A, CDKN2B, CDR2L, CECR2, CEP15, CEP170B, CFAP44, CFAP91, CFH, CGAS, CHD3, CHN1, CHN2, CHRNA1, CHST1, CHST11, CHST2, CHSY3, CIMAP3, CKAP4, CLDN1, CLDN11, CLDN14, CLDN7, CLEC11A, CLEC12B, CLEC14A, CLEC1A, CLEC2B, CLEC7A, CLIC4, CLMB, CLMN, CMBL, CMPK2, CNN2, CNTNAP1, COBLL1, COL12A1, COL17A1, COL1A1, COL25A1, COL27A1, COL3A1, COL4A5, COL4A6, COL5A1, COL6A1, COL6A3, COLGALT1, CORO2B, CPA3, CPNE7, CPPED1, CRACD, CRACDL, CREG2, CRISPLD1, CROT, CSF2RB, CSMD3, CSRNP1, CSRP1, CTHRC1, CTNNBIP1, CTSB, CTSC, CTSK, CTXN1, CXCL1, CXCL10, CXCL11, CXCL2, CXCL3, CXCL5, CXCL6, CXCL8, CXCR4, CYB561, CYB5R2, CYFIP2, CYP26B1, CYP27C1, CYP2S1, CYTH1, CYTL1, DACH1, DCBLD1, DCBLD2, DCUN1D3, DEPP1, DGKA, DHX58, DIO2, DIPK2A, DIRAS3, DISC1, DIXDC1, DKK1, DNAH11, DNAH5, DNAJB5, DNER, DOCK10, DOCK4, DOK3, DPEP1, DPF3, DPYD, DPYSL3, DRP2, DSE, DUSP10, DUSP23, DYNC2H1, DYNLT5, DZIP1, E2F7, EBF1, EBF3, ECE1, ECHDC2, ECM1, EDIL3, EFCAB13, EFHC1, EFNB1, EGFR, EHBP1L1, EHD1, EHD4, EIF2AK3, EIF2B2, EIF2B3, ELFN2, ELL2, ELOVL4, ELOVL6, EML1, EMP3, ENC1, ENPP2, ENTPD1, EPHA4, EPHA5, EPHA7, EPHX4, EPOP, EPS8, EPSTI1, ERBB2, ERCC6, ERV3-1, ESAM, ESM1, ETS2, ETV4, ETV5, ETV7, EVA1A, EVI2B, EVI5, F2RL2, FAH, FAM107A, FAM124A, FAM124B, FAM131B, FAM13A, FAM167B, FAM20C, FAM219A, FAM227A, FAM24B, FAM89A, FANK1, FAP, FAT1, FAXC, FBN2, FBXO32, FBXO41, FCHO1, FDXR, FERMT1, FGD4, FGF16, FGF5, FHL2, FIGN, FILIP1, FKBP1B, FLT1, FMN1, FNDC4, FNDC5, FOSL1, FOXF1, FOXL1, FRAS1, FRMD4A, FRMD5, FRRS1, FSD1, FSD1L, FSTL1, FSTL3, FSTL5, FUT8, GABBR2, GADD45A, GADL1, GAL3ST4, GALE, GALNT1, GALNT12, GALNT4, GALNT6, GALNT7, GAREM2, GAS2L3, GASK1B, GATA3, GATA6, GBE1, GBP1, GBP2, GBP3, GBP4, GBX2, GCA, GDE1, GDF5, GFOD1, GFPT2, GGH, GGT5, GIMAP2, GJA5, GLCE, GLDC, GLI3, GLIPR1, GMPR, GNAI2, GNG2, GOLM1, GPC1, GPR160, GPR162, GPR176, GPR37, GPR68, GPR85, GPRC5A, GPX8, GRB14, GREM1, GRIK4, GRIN3B, GRK5, GRM5, GSDMC, GSDME, GSN, GUCY1A2, GULP1, H2BC26, HACD4, HCFC1R1, HCLS1, HDAC9, HDDC2, HECW2, HELZ2, HERC6, HEY2, HHAT, HIF1A, HINT2, HLA-B, HLX, HMGA1, HMGA2, HMOX1, HOPX, HOXB2, HPCAL1, HRH1, HS6ST2, HSD17B14, HSPA12B, HSPA4L, HSPB8, HSPG2, HTR1D, HTRA3, ICAM1, ICAM2, ICOSLG, IFFO2, IFI16, IFI27, IFI35, IFI44, IFI44L, IFI6, IFIH1, IFIT1, IFITM1, IGF1, IGF2, IGF2BP1, IGF2BP3, IGFBP3, IGFBP6, IHO1, IKBIP, IL12A, IL17D, IL17RA, IL17RD, IL18R1, IL1A, IL1B, IL1RAP, IL1RAPL1, IL27RA, IL32, IL33R, IL4I1, IL4R, IL6, INKA1, INPP5F, INS-IGF2, INTS6L, IPMK, IQCJ-SCHIP1, IQSEC2, IQUB, IRF7, IRF9, IRX5, ISG15, ITGA10, ITGA2, ITGA5, ITM2A, ITPKB, ITPR3, JAK1, JAM2, JAM3, JHY, KCNC4, KCNJ2, KCNMB4, KCTD15, KDR, KIAA1549L, KIF12, KIF13A, KIF19, KIT, KITLG, KLF12, KLF2, KLHL13, KLHL6, KRT19, KRT7, KRT80, KYNU, LAMA3, LAMA4, LAMA5, LAMB3, LAMC1, LAP3, LBX2, LCA5, LDAF1, LGALS1, LGALS3BP, LGMN, LHX6, LIPG, LMLN, LOX, LOXL1, LOXL2, LOXL4, LPCAT2, LRATD1, LRATD2, LRP1, LRP12, LRRC17, LRRC36, LRRC49, LRRC8B, LST1, LTB, LTBP2, LURAP1L, LXN, LY6K, LYPD1, LYVE1, MAGI2, MAMDC2, MAN2A1, MAN2B2, MAP10, MAP1A, MAP3K12, MAP3K5, MAP3K6, MAP4K3, MAP4K4, MAP9, MAPKAPK3, MAPRE2, MARCHF4, MB21D2, MBNL3, MBOAT7, MCAM, MCF2L2, MCTP1, MDM2, MECOM, MED12L, MEGF9, MEOX1, MEOX2, MEX3B, MFSD2A, MGARP, MGAT4A, MGAT5B, MICAL1, MICAL2, MID1IP1, MILR1, MIMS2, MKRN3, MLF1, MLLT11, MME, MMP1, MMP10, MMP14, MMP2, MMP28, MN1, MOBP, MOCOS, MPP3, MPP4, MPZL2, MPZL3, MR1, MREG, MRTFB, MS4A6A, MSN, MSR1, MSX1, MT1E, MT2A, MTCL1, MTMR11, MTUS1, MUC4, MVP, MX1, MX2, MYH9, MYO10, MYO1E, MYO5A, MYO5B, MYORG, MYOZ2, N4BP3, NABP1, NALF1, NAV1, NAV3, NCAM2, NCEH1, NCKAP5, NCR1, NCR3LG1, NCS1, NDST1, NECTIN1, NEK10, NENF, NES, NFATC4, NIBAN1, NIBAN2, NID2, NIPAL1, NLGN1, NLRC5, NLRP1, NMU, NOG, NOSTRIN, NOTCH4, NPDC1, NPFFR2, NPR2, NPTX1, NQO1, NR5A2, NRCAM, NREP, NRG1, NRGN, NRIP3, NRK, NRP1, NRXN3, NSG1, NTM, NTNG1, NTRK2, NUAK1, NUCB2, NUDT11, NYNRIN, OAS2, OAS3, OASL, OCIAD2, OCLN, OGFRL1, OSBPL10, P2RY2, P3H3, P4HA2, P4HTM, PACC1, PALMD, PARM1, PARP14, PARP15, PARP9, PBX3, PCDH1, PCDH10, PCDH12, PCDH19, PCDH9, PCED1B, PCNX2, PCSK1, PDCD1LG2, PDE1C, PDE4DIP, PDE7B, PDGFRL, PDLIM7, PEA15, PECAM1, PFN2, PGBD3, PGD, PGF, PHACTR1, PHEX, PHGDH, PHLDA2, PHLDA3, PHLDB1, PHLDB2, PHYHIP, PIDD1, PIK3C2A, PIK3CD, PIK3CG, PIM1, PITPNM1, PKD1L1, PLAAT1, PLAT, PLAU, PLAUR, PLCB2, PLCB3, PLCL1, PLEKHG1, PLEKHH2, PLOD1, PLTP, PLXND1, PMEPA1, PNLDC1, PNMA2, POC1B-GALNT4, POLH, POLR3G, POU2F2, PPM1H, PPP1R1C, PPP2R2A, PPP2R3A, PRDM1, PREX2, PRKACB, PRKAG2, PRKAR2B, PRKCA, PRND, PRR5L, PRRG1, PRSS23, PRSS3, PRTG, PSD3, PSMD10, PSTPIP2, PTCH2, PTGER4, PTGIS, PTGR1, PTHLH, PTPN22, PTPRG, PTPRH, PTPRJ, PTPRM, PTPRR, PTPRU, PXDN, PYGO1, PZP, QPCT, QTMAN, RAB15, RAB20, RAB23, RAB36, RAB3B, RAC2, RAG1, RALA, RAP2B, RAPGEF5, RARB, RASD1, RASSF2, RASSF3, RBM24, RBM43, RCN1, REC8, RELL1, RESF1, RFLNB, RFX8, RGCC, RGL1, RGMB, RGS10, RGS20, RGS3, RGS4, RGS5, RGS9, RHOBTB3, RHOC, RHOF, RIGI, RIPK3, RNASE1, RNASEL, RND1, RNF122, RNF135, RNF144B, RNF149, RNF180, RNF182, RNF19B, ROBO2, ROR1, RORA, RP1L1, RRAS, RSAD2, RSPO3, RTN4, RUNDC3B, RUNX1, S100A11, S100A3, S100A6, S1PR3, SACS, SAMD9, SAMD9L, SAMHD1, SAMSN1, SAT1, SCG5, SCHIP1, SCN9A, SDF2L1, SDK1, SEC14L1, SECTM1, SELE, SELENBP1, SEMA6B, SEMA6C, SEMA6D, SERPINA5, SERPINB1, SERPINB8, SERPINE1, SERTAD4, SESN2, SGCB, SH3BP5, SH3PXD2A, SH3RF2, SH3TC1, SHANK1, SHC3, SHISA3, SHROOM3, SHTN1, SIAE, SIM1, SIPA1L2, SIRPB2, SIX1, SLC12A2, SLC16A7, SLC16A9, SLC18B1, SLC1A1, SLC20A1, SLC2A6, SLC3A2, SLC44A1, SLC46A1, SLC46A3, SLC4A7, SLC4A8, SLC7A11, SLC7A2, SLC7A7, SLC9A1, SLC9A5, SLC9A7, SLFN11, SLFN5, SLIT2, SLITRK5, SMAD1, SMAD3, SMURF2, SNAPC2, SNCAIP, SNPH, SOBP, SOD2, SORD, SOX7, SP110, SPAAR, SPARC, SPATA13, SPATA18, SPATS2, SPATS2L, SPECC1, SPOCD1, SPRED3, SPRY4, SPTA1, SPTBN5, SRGAP1, SRGN, SRPX2, SSH2, ST3GAL5, ST8SIA4, STARD9, STAT6, STC1, STEAP1B, STING1, STK17A, STK26, STK39, STRIP2, STYK1, SULF2, SULT1B1, SUSD5, SV2B, SYNE1, SYNJ2, SYT14, SYTL3, TACC2, TAF7L, TAGLN, TAGLN2, TANK, TAP1, TBC1D2, TBX3, TBXAS1, TCEAL7, TCN2, TENT5B, TFEC, TG, TGFB3, TGFBR3, THBS2, THSD4, TICAM2, TIGAR, TJP2, TLR2, TLR6, TMC1, TMCC3, TMEM144, TMEM154, TMEM163, TMEM171, TMEM178A, TMEM217, TMEM243, TMEM35A, TMEM37, TMEM47, TMEM63B, TMEM71, TNC, TNFAIP8, TNFRSF10A, TNFRSF10B, TNFRSF10C, TNFRSF10D, TNFRSF19, TNFRSF4, TNFRSF6B, TNFRSF9, TNFSF15, TNFSF18, TNFSF4, TOM1L1, TOX, TP53I11, TP53I3, TRAF1, TRAF5, TRAM2, TRIM14, TRIM2, TRIM21, TRIM22, TRIM46, TRIML2, TRIO, TRNP1, TRPC1, TRPS1, TSKU, TTC13, TTL, TTLL7, TUBA1A, TUBB3, TWSG1, TYRO3, UAP1, UBTD1, UCHL1, ULBP1, ULBP2, UNC13B, UNC5C, USP18, USP53, UXS1, VASH1, VASP, VAT1L, VCAM1, VCAN, VCL, VDR, VEGFC, VEPH1, VGLL3, VILL, VIPR1, VLDLR, VSIG1, VSIG2, VSIR, VWA5B2, WDFY4, WHRN, WLS, WNK3, WNT9A, WSCD1, XAF1, XIRP2, XKRX, XYLT1, ZBTB18, ZC3H12A, ZDHHC13, ZDHHC21, ZEB2, ZFAND5, ZNF117, ZNF154, ZNF229, ZNF311, ZNF366, ZNF436, ZNF462, ZNF469, ZNF561, ZNF578, ZNF641, ZNF703, ZNF804A, ZNF827, ZNF860, ZSCAN23, ZSCAN31, ZSWIM6, ZYG11A

Column: 10456_2020_9743_MOESM3_ESM.xlsm-LEC_upregulated_genes-GeneNames; 10456_2020_9743_MOESM2_ESM.xlsm-LEC_upregulated_genes-GeneNames
Caption: Supplementary file3 (XLSM 59 kb)
Genes (1091): AADAT, ABAT, ABCA4, ABCC3, ABHD6, ABI3BP, ABLIM2, ACACB, ACCS, ACHE, ACKR2, ACSM5, ACTR3C, ADA2, ADAMTS10, ADAMTS15, ADAMTSL3, ADAMTSL4, ADD3, ADGRG3, ADGRL1, ADGRL3, ADHFE1, ADIRF, ADM2, ADRB1, ADRB2, ADSS1, AEBP1, AK5, AKAP19, AKR1C1, AKR1C2, AKR1C3, ALDH1A1, ALDH3B1, ALDH5A1, ALDH6A1, AMH, AMIGO1, AMOT, ANG, ANGPT1, ANK2, ANKRD55, ANKS1A, ANO4, ANOS1, AP1G2, ARHGAP11A, ARHGAP26, ARHGAP42, ARHGEF25, ARHGEF37, ARHGEF6, ARID5B, ARL4A, ARL5A, ARL6IP1, ARRB2, ARRDC2, ARRDC4, ART4, ASF1B, ASPM, ASS1, ATAD2, ATOH8, ATP11B, ATP8A1, ATP8B4, AURKB, AUTS2, AWAT2, B3GALT2, B3GLCT, B3GNT7, BACH2, BAIAP2, BCL2, BCL2L11, BDH1, BEND5, BHMT2, BIRC5, BLTP3A, BMP4, BMP8B, BMPER, BOK, BRSK2, BST1, BTBD3, BUB1, BUB1B, C12orf57, C17orf67, C1QTNF1, C1orf21, C21orf91, C2CD4C, C2CD4D, C3, C6orf141, C8orf58, CA2, CA4, CACHD1, CADM1, CADM4, CALHM2, CAMK1D, CAND2, CARNS1, CASKIN1, CASP12, CC2D2A, CCDC102B, CCDC141, CCDC149, CCDC150, CCDC180, CCDC40, CCDC74A, CCDC80, CCNA2, CCNB2, CCND1, CD14, CD177, CD180, CD200, CD22, CD226, CD302, CD36, CD38, CD83, CDA, CDC14B, CDC20, CDC25B, CDC50B, CDCA2, CDCA3, CDH10, CDK1, CDKL5, CDKN1B, CDKN1C, CDKN2C, CDKN3, CDON, CEACAM1, CEACAM7, CEBPA, CEBPB, CEBPD, CELSR1, CELSR2, CENPA, CENPF, CEP55, CERS4, CERS6, CETP, CGREF1, CH25H, CHKA, CHMP4C, CIDEB, CIMAP1B, CKAP2L, CKB, CLCN3, CLEC10A, CLGN, CLRN3, CLSTN2, CMKLR2, CNN3, CNTNAP3, CNTNAP3B, CNTNAP5, COCH, COL11A2, COL13A1, COL26A1, COL8A2, COLEC11, COLEC12, COLQ, COQ8A, COX7A1, CPED1, CPQ, CPXM1, CPXM2, CRACR2B, CREG1, CRTAC1, CRYAB, CRYBG2, CSGALNACT1, CSRNP3, CSRP2, CTDSPL, CTLA4, CTNNAL1, CTSD, CTSH, CTSL, CUBN, CXADR, CXXC5, CYB5R3, CYBRD1, CYGB, CYP1A1, CYP27A1, CYP4X1, CYTH3, DAAM2, DBNDD2, DBP, DCHS2, DCLK1, DDIT4L, DDO, DDR1, DDX10, DDX11, DENND11, DENND2C, DEPDC1, DGKI, DHRS13, DHRS3, DIAPH3, DIP2C, DIRAS1, DIRAS2, DIS3L, DLGAP1, DLGAP5, DMTN, DNAJB4, DNAJC5G, DNAJC6, DNM3, DOC2B, DOCK5, DPEP2, DPP4, DRC11, DRC3, DSC2, DSG2, DSP, DTX3, DTX4, DUSP15, DYNC1I1, E2F1, E2F2, EBF4, ECHDC3, EDNRB, EEF1A2, EEIG1, EFCC1, EFEMP1, EFNA1, EFNA5, ELAPOR2, ELN, EMID1, EMILIN1, EMP2, ENPP3, ENTREP1, EPB41L2, EPB41L4A, EPDR1, EPHB1, EPHX1, EPHX2, ESPL1, ESRP2, EXOC3L1, F8, FABP4, FABP5, FAM110B, FAM110D, FAM111B, FAM117A, FAM13C, FAM162B, FAM169A, FAM174B, FAM234B, FANCD2, FANCE, FAT3, FAXDC2, FBLN2, FBXL7, FBXO2, FBXO5, FCGR2A, FEZF2, FGF12, FGF13, FGF14, FGF2, FGFRL1, FHIT, FIGNL2, FLRT2, FLT4, FMO5, FMOD, FNBP1, FNDC10, FOS, FOXC1, FOXC2, FOXM1, FOXN3, FOXP1, FOXP4, FOXS1, FREM3, FST, FSTL4, FUNDC2, FZD1, FZD10, FZD5, FZD9, GAB3, GABRE, GABRP, GADD45B, GAL3ST3, GALNT18, GAS6, GAS7, GBGT1, GCHFR, GCNT2, GCOM1, GDF3, GDF7, GFRA1, GGT1, GGT7, GGTA1, GHDC, GHR, GIMAP1-GIMAP5, GIMAP5, GIMAP8, GIPC2, GJA1, GJA4, GJC2, GJD3, GKAP1, GLIS3, GLRB, GLT8D2, GMFG, GNA14, GNAI1, GNB5, GNG4, GNG7, GOLGA7, GOLGA8M, GP1BB, GPIHBP1, GPM6A, GPR146, GPR183, GPRASP1, GPRC5B, GPRC5C, GPSM2, GPX7, GRAMD2B, GREB1, GRTP1, GSTM2, GSTM3, GSTM4, GTSE1, GUCY1A1, GUCY1B1, GUSB, GYG2, H1-0, H1-5, H2AC11, H2AC14, H2AC4, H2BC14, H2BC17, H2BC18, H2BC3, H2BC9, H3C12, H3C13, H3C2, H3C3, H3C7, H3C8, HABP4, HAUS7, HCRTR1, HEPH, HERPUD1, HES4, HEY1, HIF3A, HIVEP2, HJURP, HLA-DPA1, HMCN1, HMGB2, HMMR, HOGA1, HOXA3, HOXA5, HOXA6, HOXD10, HOXD11, HOXD3, HOXD4, HOXD8, HOXD9, HRCT1, HS6ST1, HSD17B2, HSD17B8, HSPH1, HYAL1, ID1, ID2, ID3, IER3, IFIT2, IGFBP2, IGSF1, IGSF3, IKZF2, IL16, IL1R1, IL20RA, IL34, IL6R, IL6ST, IL7, IMPA2, INPP4B, IPCEF1, IQGAP2, IQGAP3, IQSEC1, IRAK3, IRF8, IRS2, IRX2, ISL2, ITGA1, ITGA3, ITGA9, ITGB4, ITGB8, ITM2B, ITM2C, ITPR2, ITPRIPL1, JAG1, JDP2, JPH3, KALRN, KANK3, KAT2B, KBTBD11, KCND2, KCND3, KCNF1, KCNIP1, KCNN3, KCTD12, KCTD8, KIAA0513, KIAA1217, KIAA1614, KIAA1958, KIF11, KIF14, KIF15, KIF17, KIF18A, KIF18B, KIF20A, KIF26B, KIF2C, KIF4A, KIF6, KIFC1, KLF15, KLF4, KLF5, KLHL14, KLHL23, KLHL4, KNL1, KRAS, KRT222, KRT23, L3MBTL4, LAMA2, LAMP3, LAMP5, LAPTM5, LARGE1, LAYN, LBH, LBR, LDB2, LDLRAD4, LEPR, LEPROTL1, LFNG, LGALS8, LIPA, LIPE, LLGL2, LMCD1, LMO7, LNX1, LONRF3, LPAR6, LRCH2, LRCOL1, LRMDA, LRP5, LRRC1, LRRC61, LRRC75A, LRRTM2, LTBP4, LYN, LYNX1, LYPD3, LYPD6, LYSMD2, MAD2L1, MAF, MAFB, MAGI1, MALT1, MANEAL, MAOA, MAPK13, MAPRE3, MARCHF1, MARK1, MARVELD3, MAST1, MBOAT1, MCF2L, MCM10, MCTP2, MDFIC, MEDAG, MEF2C, MEGF6, MEIS1, MELTF, MET, METRNL, MFAP2, MFAP3L, MGP, MID1, MID2, MIS18BP1, MKI67, MKNK2, MLXIP, MMEL1, MMP21, MMRN1, MOB3B, MOV10L1, MPP7, MRAP2, MRC1, MSMP, MTARC1, MTBP, MVB12B, MXD3, MXI1, MYBL2, MYCN, MYH10, MYLK2, MYO15B, MYO7A, MYOCD, MYZAP, N4BP2L1, NAALADL1, NALCN, NANOS1, NAP1L3, NBL1, NCAM1, NCAPG, NCAPH, NDC80, NDN, NDRG1, NDRG2, NDRG4, NDST3, NEK2, NEO1, NEURL1B, NFIA, NFIB, NFIX, NHS, NID1, NKD2, NLGN4X, NOD2, NOS2, NOS3, NOXA1, NR1D2, NR1H3, NR2F1, NR6A1, NRG3, NRN1, NT5M, NTF3, NUDT6, NUF2, NUP210, NUPR1, NUSAP1, NXN, OAF, OAZ3, OBSCN, OBSL1, OLFM1, OLFM4, OLFML2A, OPLAH, OSBP, OSBPL6, OSGIN2, OSR1, OTOF, P2RX4, P2RX7, PACSIN3, PADI1, PADI2, PAFAH2, PAG1, PAIP2B, PALM, PAQR8, PARD3B, PARD6G, PAWR, PBK, PC, PCGF5, PCK2, PCLAF, PCLO, PCSK1N, PCSK6, PDCD4, PDE1A, PDE2A, PDE4B, PDE6A, PDE6B, PDE8B, PDE9A, PDGFC, PDGFRA, PDGFRB, PDK4, PDLIM3, PDPN, PECR, PELI1, PELI2, PEX11A, PGAP4, PGM5, PGRMC2, PHACTR3, PHLDB3, PHOSPHO2-KLHL23, PIEZO2, PIGX, PIK3C2G, PIK3R1, PILRB, PIMREG, PIP4K2C, PKDCC, PKHD1L1, PKP1, PKP2, PLA1A, PLAAT3, PLCB4, PLCD4, PLCE1, PLCG2, PLEKHA2, PLEKHA4, PLEKHA7, PLEKHB1, PLEKHG3, PLIN4, PLIN5, PLK1, PLPP1, PLPP2, PLPP3, PLSCR4, PLXDC2, PLXNA4, PNMA8B, PNPLA2, PNPLA7, PODXL, POF1B, POSTN, PPARD, PPARG, PPARGC1A, PPARGC1B, PPFIBP1, PPL, PPP1R14A, PPP1R3E, PPP1R9A, PRC1, PRDM8, PRICKLE2, PRICKLE4, PRKAR1B, PRKCZ, PRKG1, PROB1, PROX1, PRR15, PRRG4, PRSS12, PSG8, PSORS1C1, PTCH1, PTGDS, PTGS1, PTK7, PTP4A3, PTPN18, PTPN3, PTPN6, PTPRE, PTPRN2, PTPRS, PXMP2, PYGL, QRFPR, QRICH2, RAB11FIP1, RAB17, RAB42, RAD51AP1, RADIL, RAMP2, RAMP3, RAPGEF4, RASGRF2, RASSF10, RASSF9, RBM20, RBP1, RBP7, RCSD1, REEP1, REL, RELN, REP15, REPS2, RGL3, RGN, RGS7, RHCE, RHOD, RHOU, RHPN2, RIMS1, RIPK4, RLN2, RNASE4, RNF112, RNF125, RNF152, RNF8, RNFT2, ROBO1, ROGDI, RRAGD, RRM2, RTKN, RTN4R, RTN4RL1, RTN4RL2, RUNX1T1, SACK1D, SALL2, SAMD12, SAPCD1, SCGB3A1, SCML2, SCN3A, SCNN1B, SCNN1G, SCUBE2, SCUBE3, SDC2, SDC3, SDR42E1, SEH1L, SELENOP, SEMA3A, SEMA3G, SEMA5A, SEMA6A, SEPTIN5, SERINC2, SERTM1, SETBP1, SETD6, SFMBT1, SFRP1, SGCD, SGIP1, SGK1, SGSM1, SH2D3A, SH3BGRL2, SH3TC2, SHB, SHC2, SHF, SIRPA, SIRPB1, SKA1, SKA3, SKIDA1, SLAIN1, SLC13A5, SLC16A11, SLC16A6, SLC22A23, SLC25A17, SLC25A25, SLC26A4, SLC26A5, SLC26A7, SLC27A2, SLC27A3, SLC29A2, SLC2A12, SLC2A4, SLC30A3, SLC38A4, SLC40A1, SLC44A3, SLC45A1, SLC45A3, SLC45A4, SLC49A3, SLC4A11, SLC5A8, SLC60A1, SLC67A1, SLC6A17, SLC6A2, SLC6A4, SLC7A5, SLC9A9, SLCO1A2, SLCO2A1, SMAD6, SMAD7, SMAD9, SMC4, SMCO3, SMIM10, SMIM43, SMO, SMYD2, SNAI2, SNAP91, SNAPC1, SNCG, SNTB1, SNX10, SNX20, SNX25, SOCS5, SORBS2, SOWAHC, SOX18, SP6, SPAG1, SPAG5, SPC24, SPESP1, SPHK1, SPIN4, SPINT1, SPINT2, SPIRE2, SPOCK2, SPON1, SPRY1, SRARP, SRGAP3, SRRM3, SSBP2, STAB2, STARD5, STARD8, STAT4, STAT5A, STK38L, STK40, STOM, STON2, STOX2, STUM, STX11, STXBP6, SULT1A1, SULT1C4, SULT1E1, SV2A, SVEP1, SYCP2, SYDE2, SYNE2, SYNE3, TANC2, TBC1D31, TBC1D8, TBX1, TC2N, TCF12, TCF19, TDRP, TEC, TEK, TENT5A, TENT5C, TESK2, TESMIN, TET1, TEX30, TFF3, TFPI, TFPI2, TGFA, THEM6, TIAM2, TIMP3, TIPE3, TK1, TLL1, TLR4, TMEM100, TMEM120A, TMEM170B, TMEM184A, TMEM204, TMEM220, TMEM236, TMEM45A, TMOD1, TMOD2, TMSB15B, TMT1A, TMTC2, TNFRSF11A, TNFRSF11B, TNFRSF14, TNFSF10, TNK1, TNS1, TNS3, TNXB, TOP2A, TPBG, TPD52, TRIB2, TRIL, TRIM54, TRMT9B, TROAP, TRPC6, TRPM3, TRPM6, TSHZ2, TSPAN11, TSPAN12, TSPAN2, TSPAN7, TSTD1, TTK, TUB, TUBA4A, TUFT1, TXNIP, TYMP, TYRP1, UBE2C, UBE2QL1, UBR3, UGCG, UGP2, UNC80, USP13, USP44, VANGL1, VASN, VAV3, VSTM4, VWA1, WDR62, WDR7, WNK4, WNT5A, WRN, WSB1, YAP1, YTHDC2, ZBED11, ZBTB46, ZCCHC24, ZDHHC14, ZDHHC23, ZFHX4, ZFPM2, ZMIZ1, ZNF331, ZNF367, ZNF397, ZNF423, ZNF429, ZNF467, ZNF506, ZNF541, ZNF558, ZNF662, ZNF681, ZNF704, ZNF736, ZNF793, ZNF853, ZSWIM5

Column: 10456_2020_9743_MOESM5_ESM.xlsx-BEC-Motif_analysis_of_DE_gene_list
Caption: Supplementary file5 (XLSX 17 kb)
Genes (20): ATF3, BACH1, BCL6, FOSL2, HLF, IRF1, IRF2, IRF8, JUNB, KLF14, MYOD1, PRDM1, RFX6, SIX1, SIX4, SP5, WT1, ZNF189, ZNF467, ZSCAN22

Column: 10456_2020_9743_MOESM5_ESM.xlsx-BEC-Motif_analysis_of_hypomethylated_enhancer
Caption: Supplementary file5 (XLSX 17 kb)
Genes (90): ARNT, ATF1, ATF2, ATF3, ATF7, BACH1, BACH2, BATF, BCL6, CDX2, CDX4, CTCF, CTNNBL1, CYP4V2, DLX3, EBF2, EHF, ELF1, ELF3, ELF4, ELF5, ELK1, ELK4, EPAS1, ERG, ETS1, ETV1, ETV2, ETV4, FLI1, FOSL1, FOSL2, FOXA1, FOXA2, FOXK1, FOXK2, FOXL2, FOXO1, FOXO3, GABPA, GATA1, GATA2, GATA3, GATA4, GATA6, GFI1B, HLA-DPA1, HNF1A, HNF1B, HOXA9, IRF4, ISL1, JUN, JUNB, LEF1, LHX1, LHX2, MAFB, MAFK, NF1, NFE2, NFE2L2, NR5A2, OTX2, PAX7, PDX1, PGR, POU3F3, POU5F1, RUNX1, SOX10, SOX17, SOX3, SOX4, SOX9, SPDEF, STAC3, STAT1, STAT3, STAT4, TBR1, TCF21, TCF3, TCF4, TEAD1, TEAD2, TEAD3, TEAD4, ZNF317, ZNF652

Column: 10456_2020_9743_MOESM5_ESM.xlsx-LEC-Motif_analysis_of_DE_gene_list
Caption: Supplementary file5 (XLSX 17 kb)
Genes (5): BCL6, EBF1, LEF1, RXRA, ZNF189

Column: 10456_2020_9743_MOESM5_ESM.xlsx-LEC-Motif_analysis_of_hypomethylated_enhancer
Caption: Supplementary file5 (XLSX 17 kb)
Genes (48): ARNT, ATF1, ATF3, ATOH1, BACH2, BATF, ELF3, ELK1, ELK4, ERG, ETS1, ETV1, EYA1, FAR1, FLI1, FOSL1, FOSL2, FOXA1, FOXA2, FOXA3, FOXL2, FOXM1, FOXO1, FOXO3, FOXP1, GABPA, GFI1B, GSC, HLF, HOXC9, IRF8, JUNB, MAFA, MYBL2, MYOD1, MYOG, NR5A2, PDX1, PITX1, REPIN1, RUNX1, RUNX2, SMAD2, SPDEF, TCF12, TCF21, TEAD1, TEAD3
